Paper: PMC5742522
Gene lists read by software from the paper's tables and supplementary files (Rummagene). Names were converted to human gene symbols, whatever the organism studied; row order is not kept.

Column: peerj-05-4214-s005.xlsx-Sheet1-Strabismic_medial_rectus_MR_vs_donor_MR; peerj-05-4214-s004.xlsx-Sheet1-Strabismic_medial_rectus_MR_vs_donor_MR_AND_strabismic_lateral_rectus_LR_vs_donor_LR_experiments_COMBINED
Caption: Strabismic medial rectus (MR) vs. donor MR data  Click here for additional data file
Genes (395): A2M, ABL1, ABL2, ACHE, ACTA1, ACTN3, ACVR2B, ADCYAP1R1, ADIPOQ, ADORA1, ADORA2A, ADRB2, AGRN, AKT1, AKT2, ALK, APBB1, APOA1, APP, ARTN, ASCL1, ATP2A1, AXL, BAX, BCL2, BDNF, BEX3, BLK, BMP1, BMP2, BMP3, BMP4, BMP5, BMP6, BMP7, BMP8B, BTK, C3, CAMK2G, CAPN2, CAPN3, CASP3, CAST, CAV1, CAV3, CBLN1, CCKAR, CCL16, CCN2, CDK5R1, CDK5RAP2, CHRM2, CNTF, CNTFR, CNTN1, CREB1, CRH, CRHBP, CRHR1, CRHR2, CRP, CRYAB, CS, CSF1, CSF1R, CSF2, CSF3, CSK, CTNNB1, CX3CR1, CXCL1, CXCL8, CXCR4, DAG1, DCX, DDR1, DDR2, DES, DLG4, DLL1, DMD, DMPK, DRD2, DVL3, DYSF, EDN1, EFNB1, EGF, EGFR, EP300, EPHA1, EPHA2, EPHA3, EPHA4, EPHA5, EPHA7, EPHA8, EPHB1, EPHB2, EPHB3, EPHB4, EPHB6, ERBB2, ERBB3, ERBB4, FAM3B, FAS, FASLG, FBXO32, FER, FES, FGF2, FGF4, FGF9, FGFR1, FGFR2, FGFR3, FGFR4, FGR, FLNA, FLT1, FLT3, FLT4, FOS, FOXO1, FOXO3, FRK, FRS2, FRS3, FUS, FYN, GALR1, GALR2, GDF2, GDF5, GDF9, GDNF, GFRA1, GFRA2, GFRA3, GMFB, GMFG, GPI, GRIN1, GRPR, GSK3A, GSK3B, HCK, HCRT, HDAC4, HDAC5, HES1, HEY1, HEY2, HEYL, HK2, HSPB1, ICAM1, IFNA1, IFNA2, IFNA4, IFNA5, IFNB1, IFNG, IGF1, IGF1R, IGF2, IGF2R, IGFBP3, IGFBP5, IKBKB, IL10, IL10RA, IL11, IL12A, IL12B, IL13, IL15, IL16, IL17A, IL17B, IL17C, IL18, IL19, IL1A, IL1B, IL1R1, IL1RN, IL2, IL20, IL21, IL22, IL23A, IL24, IL25, IL27, IL3, IL4, IL5, IL6, IL6R, IL6ST, IL7, IL9, INHA, INHBA, INSR, INSRR, ITK, JAK1, JAK2, JAK3, KDR, KIT, KMT2A, LCK, LEFTY2, LEP, LIF, LIFR, LMNA, LTA, LTB, LTK, LYN, MAGED1, MAP2, MAPK1, MAPK14, MAPK3, MAPK8, MATK, MB, MC2R, MDK, MEF2C, MERTK, MET, MIF, MMP1, MMP2, MMP9, MST1R, MSTN, MT3, MUSK, MYC, MYF5, MYF6, MYH1, MYH2, MYOD1, MYOG, MYOT, NDN, NDP, NEB, NELL1, NEUROD1, NEUROG1, NEUROG2, NF1, NFKB1, NGF, NGFR, NODAL, NOG, NOS2, NOTCH1, NOTCH2, NPFF, NPFFR2, NPY, NPY1R, NPY2R, NR1I2, NR2E3, NRCAM, NRG1, NRG2, NRG4, NRP1, NRP2, NTF3, NTF4, NTN1, NTRK1, NTRK2, NTRK3, NTSR1, OLIG2, PAFAH1B1, PARD3, PAX3, PAX5, PAX6, PAX7, PDGFA, PDGFRA, PDGFRB, PDK4, PHOX2A, PHOX2B, PNOC, POU3F3, POU4F1, PPARG, PPARGC1A, PPARGC1B, PPP3CA, PRKAA1, PRKAB2, PRKAG1, PRKAG3, PSPN, PTGER2, PTK2, PTK2B, PTK6, PTK7, PTN, RAC1, RET, RHOA, ROBO1, ROR1, ROR2, ROS1, RPS6KB1, RTN4, RYK, S100A6, S100B, SERPINA3, SGCA, SHH, SLC2A4, SLIT2, SOD1, SOX2, SOX8, SPP1, SRC, SRMS, STAT1, STAT2, STAT3, STAT4, SYK, TACR1, TEC, TEK, TENM1, TFG, TGFA, TGFB1, TGFB2, TGFB3, TH, THPO, TIE1, TIMP1, TIMP2, TNF, TNFSF10, TNFSF11, TNFSF12, TNFSF13, TNFSF13B, TNFSF14, TNFSF4, TNFSF8, TNK1, TNK2, TNNC1, TNNI2, TNNT1, TNNT3, TNR, TP53, TRIM63, TRO, TTN, TXK, TXLNA, TYK2, TYRO3, UCN, UTRN, VCAM1, VEGFA, VEGFD, VGF, YES1, ZAP70

Column: peerj-05-4214-s008.xlsx-Sheet1-Strabismic_lateral_rectus_LR_vs_strabismic_medial_rectus_MR
Caption: for the same muscle type. For details and the original data tables, see Tables S4–**S8**  Strabismic lateral rectus (LR) vs. strabismic medial rectus (MR) data  Click here for additional data file
Genes (99): A2M, AKT1, AKT2, APOA1, BDNF, BMP4, BMP8B, C3, CCL11, CCL16, CCN2, CNTF, CNTFR, CNTN1, CRP, CXCL12, CXCL8, CXCR4, DCX, DDR2, DISC1, EDN1, ERBB2, ERBB4, FGF4, FOXO1, FOXO3, GDF5, GDF9, GDNF, GFRA1, GSK3A, GSK3B, HSPA1B, HSPB1, ICAM1, IFNG, IGF1, IGF1R, IL10, IL10RA, IL12A, IL12B, IL1A, IL1B, IL1RN, IL2, IL2RA, IL6, IL6R, IL7, MIF, MMP1, MMP2, MMP3, MMP9, MUSK, MYF5, MYOD1, NCAM1, NGF, NGFR, NLGN1, NODAL, NOTCH1, NOTCH2, NOTCH4, NPFFR2, NPY1R, NRCAM, NRG1, NRG4, NRXN1, NRXN3, NTRK1, NTRK2, OLIG2, PAX3, PAX6, PAX7, PHOX2A, PHOX2B, PRKAG1, PTGER2, RELN, RET, SERPINA3, SLIT2, SORT1, SPP1, STAT3, TCF4, TGFB1, TIMP1, TIMP2, TNF, TPM3, VCAM1, VEGFA

Column: peerj-05-4214-s007.xlsx-Sheet1-Donor_medial_rectus_MR_vs_donor_lateral_rectus_LR
Caption: Donor medial rectus (MR) vs donor lateral rectus (LR) data  Click here for additional data file
Genes (76): A2M, AKT1, AKT2, APOA1, BDNF, BMP4, BMP8B, C3, CCL16, CCN2, CNTF, CNTFR, CNTN1, CRP, CXCL8, CXCR4, DCX, DDR2, EDN1, ERBB2, FGF4, FOXO1, FOXO3, GDF5, GDF9, GDNF, GSK3A, GSK3B, HSPB1, ICAM1, IFNG, IL10, IL10RA, IL1A, IL1B, IL2, IL6, IL6R, IL7, MIF, MMP1, MMP2, MMP9, MUSK, MYF5, MYOD1, NGF, NGFR, NODAL, NOTCH1, NOTCH2, NPFFR2, NPY1R, NRCAM, NRG1, NRG4, NTRK1, NTRK2, OLIG2, PAX3, PAX6, PAX7, PHOX2A, PHOX2B, PRKAG1, PTGER2, SERPINA3, SLIT2, SPP1, STAT3, TGFB1, TIMP1, TIMP2, TNF, VCAM1, VEGFA

Column: peerj-05-4214-s006.xlsx-Sheet1-Strabismic_lateral_rectus_LR_vs_donor_LR
Caption: Strabismic lateral rectus (LR) vs donor LR data  Click here for additional data file
Genes (78): A2M, AKT1, AKT2, APOA1, APOH, BDNF, BMP4, BMP8B, C3, CCL16, CCN2, CNTF, CNTFR, CNTN1, CRP, CXCL8, CXCR4, DCX, DDR2, EDN1, ERBB2, FGF4, FOXO1, FOXO3, GDF5, GDF9, GDNF, GSK3A, GSK3B, HSPB1, ICAM1, IFNG, IL10, IL10RA, IL1A, IL1B, IL2, IL6, IL6R, IL7, MIF, MMP1, MMP2, MMP9, MUSK, MYF5, MYOD1, NGF, NGFR, NODAL, NOTCH1, NOTCH2, NPFFR2, NPY1R, NRCAM, NRG1, NRG4, NTRK1, NTRK2, OLIG2, OSM, PAX3, PAX6, PAX7, PHOX2A, PHOX2B, PRKAG1, PTGER2, SERPINA3, SLIT2, SPP1, STAT3, TGFB1, TIMP1, TIMP2, TNF, VCAM1, VEGFA
